Paper: PMC8048074
Gene lists read by software from the paper's tables and supplementary files (Rummagene). Names were converted to human gene symbols, whatever the organism studied; row order is not kept.

Column: 13148_2021_1067_MOESM1_ESM.docx-4-Gene_name
Caption: Pathology Department of the Maastricht University Medical Center (MUMC) for 34 patients diagnosed between **1**  Additional file 1. Supplementary methods and tables
Genes (15): FBLIM1 FLI1 GDF6 GDNF HAND2 KCNA1 KCNQ5 LONRF2 LRRC7 PPP1R16B SLC35F3 SNAP91 SORCS1 TAFA4 USP44
